Paper: PMC6987274
Gene lists read by software from the paper's tables and supplementary files (Rummagene). Names were converted to human gene symbols, whatever the organism studied; row order is not kept.

Column: 40169_2020_259_MOESM4_ESM.xlsx-Table_S4-Tables_S4_Differentially_expressed_protein-coding_genes_lncRNAs_and_miRNAs
Caption: expressed genes including protein coding genes, lncRNAs, and miRNAs were shown in Additional file **4**  Additional file 4: Table S4. Differentially expressed protein-coding genes, lncRNAs, and miRNAs
Genes (329): SPNS3, PKHD1, ARPC1B, BLVRA, NCF4, PCYT1B, TRIM58, GOLGA8A, EXOC6B, KLRC4, PRSS1, ASGR1, LTBR, SERPINA1, CD48, SLC4A4, BEST3, KREMEN1, TYROBP, NCAM1, NAA38, SMIM24, AJAP1, ADAP2, UBXN11, S100A12, LOXL3, CPAMD8, PWP2, FFAR2, EIF4EBP1, RGL4, MTMR11, SGCB, TACR1, TARM1, TBX21, MYO7A, TWF2, SLC16A5, ITGB4, FCGRT, TNF, CATSPER1, SH2D1B, RGS1, FCGR1A, GALNT18, ALDH16A1, BCL7C, SLC25A29, MSRB1, TMEM14C, RNASEK, CD300LB, SLC4A10, MYL5, FFAR3, DTHD1, SLC2A6, LRP3, S100A9, NFXL1, CEBPA, MFSD2A, ARHGAP42, FAT1, CFP, GNLY, OLIG1, S100A6, LENG9, STX10, ALOX5AP, L3MBTL4, DLK1, MRPL23, ERFE, SLITRK4, AGPAT2, LST1, GOLGA3, CSTA, SOWAHD, AUTS2, BNC2, SLC49A3, DOK1, PLSCR4, MYO3A, C19orf38, XKR6, GSN, KLRB1, SLC39A1, PPFIA4, HOPX, KLRD1, WNT5B, NINJ2, SRGAP1, ADAM15, AP1S1, ANP32B, GPR157, CD14, SIGLEC10, PPARG, COL9A3, MMD, KLRF1, UQCRQ, SLC7A7, HPSE, RANGRF, PLA2G15, TMEM141, TMEM150B, FHDC1, HYAL2, RNF152, SEC14L3, MYBL1, VASH1, CAPG, ZDHHC11B, STAB1, PROC, LYZ, STBD1, VENTX, PRSS33, CD80, MYCL, IKZF5, LILRB4, TIGIT, CPE, LGALS1, CLC, PYCARD, OLFM1, FBP1, PPM1N, FOLR2, RORA, PI3, UGT2A3, OSCAR, GZMB, TMC5, CLN3, C1orf21, ABHD11, DEFA1B, COL9A2, NUDT22, PABIR2, PRF1, DGAT2, RPL34, ADISSP, DNAJA4, KLF4, MGST2, KLRK1, KLRC2, NOTCH4, TBC1D2, CTSH, BRICD5, PPP2R2B, PDGFD, ZNF433, PHLDB2, GALK1, SLC2A5, S100A4, C3AR1, NDUFS7, PTGDR, ZDHHC1, CYB561D2, TPD52, HCAR2, SECTM1, B4GALNT3, SLPI, CD101, MYO5B, MROH9, ZSCAN23, CITED4, ZNF483, FSTL3, IER5L, PSME4, TNNI2, HK3, GRN, C1orf105, AGTRAP, TGFBR3, FOLR3, GZMH, PID1, LIX1, NMUR1, LILRA5, RGS16, CSMD1, CUEDC1, CACNG6, GNA15, TP53I3, NLRP12, SCPEP1, GOLGA8B, YPEL4, AFDN, GMFG, TPPP3, C19orf67, LAMTOR4, TNFAIP2, ZNF732, KIR2DL4, ACVRL1, ADGRE1, DOK6, ZBTB47, ATP2C2, PSMB10, IFI27L2, MAOA, ZNF660, NAPRT, AREG, ZGLP1, ODAD4, GGT5, TMEM205, CARD9, SLC31A2, KLHL14, ALDH3B1, NEK10, RPL26, OSBPL10, KLRC1, CD160, EREG, IER3, ZDHHC19, CORIN, WARS1, TAFA1, IFI30, DNASE1L1, ANXA2, LGALS12, PYHIN1, SCARF1, THBS1, MSMO1, FAAH, B3GNT8, F8, CEBPE, NECTIN2, NIBAN2, PZP, CLEC11A, ASGR2, PGLYRP1, GALNT6, BEGAIN, GHDC, TNFSF13, AKAP5, GPC4, TSPO, FCN1, LYNX1, ZNF804A, LNX1, ATP8B1, CDC42EP1, CLEC4A, DAGLA, CYBA, MYDGF, FASLG, IL12RB2, CES1, ELOVL6, NRG1, GCOM1, DCBLD1, SFRP2, ARK2C, COPRS, NPIPB4, RBP7, EDIL3, RAB44, ATP5ME, PTCH1, FUCA1, HNF4A, ZDHHC12, EOMES, UBTD1, A2M, S100A8, ARHGEF10L, ANKRD34B, CXorf58, COL17A1, CCDC68, ZNF608, ORM1, AIF1, DDAH1, AGTR1, CD300C, ASL, GPR162, HNMT

Column: 40169_2020_259_MOESM4_ESM.xlsx-Table_S4-Unnamed_1
Genes (335): TMC5, FCGR1A, ARPC1B, TMEM150B, RGS16, GGT5, HK3, FFAR2, LGALS12, ZNF608, PPM1N, SPNS3, NUDT22, GPR157, GALK1, ASGR2, DGAT2, TNF, KLRC2, GZMB, PDGFD, CD160, GZMH, L3MBTL4, H2AC19, AIF1, GRN, KLRC4, PWP2, GPR162, AGTR1, GMFG, ERFE, FUCA1, CSMD1, ZDHHC11B, ATP8B1, TP53I3, NPIPB3, NECTIN2, ACVRL1, CYB561D2, GALNT6, MSRB1, PTCH1, ZDHHC12, KREMEN1, NPIPB4, B3GNT8, WNT5B, UGT2A3, NMUR1, SERPINA1, ABHD11, ARHGEF10L, AUTS2, ARK2C, STBD1, PCBP3, FOLR3, CLEC11A, CACNG6, SLC16A5, CORIN, C1orf105, HCAR2, ZGLP1, TWF2, ATP2C2, MYCL, PI3, UBTD1, IKZF5, SH2D1B, LST1, XKR6, AREG, ZBTB47, PCYT1B, SLITRK4, GNLY, TPPP3, MT-CO2, NEK10, PYCARD, CES1, TPD52, PGLYRP1, FCN1, RGS1, CITED4, TRIM58, LYNX1, PROC, HNF4A, RAB44, VASH1, KLRF1, KLRK1, RORA, RNF152, MYDGF, PLSCR4, MROH9, GCOM1, CATSPER1, EOMES, TYROBP, EIF4EBP1, SLC39A1, PPP2R2B, PSME4, TGFBR3, GSN, ZDHHC1, PLA2G15, KCNA3, CPAMD8, LYZ, CCDC68, TACR1, PRF1, AKAP5, UQCRQ, C3AR1, CXorf58, CEBPE, CD300C, PSMB10, WARS1, PABIR2, SGCB, GALNT18, DNASE1L1, F8, ADISSP, CTSH, A2M, ALDH16A1, OSCAR, DEFA1B, SCPEP1, ZDHHC19, PRSS33, MYO3A, CARD9, BNC2, GOLGA8A, IFI27L2, COL17A1, PYHIN1, LENG9, FOLR2, GPC4, SLC4A10, KLRC1, RPL34, CD300LB, DCBLD1, NCAM1, AFDN, FAT1, TNFAIP2, ASGR1, DLK1, THBS1, DTHD1, MSMO1, CD101, ZNF660, RGL4, ITGB4, HPSE, MYBL1, DOK6, TMEM141, TNFSF13, NINJ2, LIX1, SLC4A4, ARHGAP42, BEST3, COL9A2, ZNF732, TBX21, SLC2A5, CAPG, BCL7C, ZNF433, HOPX, ASL, PPFIA4, COPRS, PZP, TIGIT, KLRD1, BLVRA, HNMT, SCARF1, CEBPA, PHLDB2, SMIM24, CLN3, SOWAHD, ZNF804A, ATP5ME, DNAJA4, NIBAN2, S100A12, UBXN11, MRPL23, NCF4, C1orf21, CLEC4A, CSTA, S100A9, BRICD5, TARM1, CD14, KLRB1, GNA15, AGTRAP, YPEL4, VENTX, TAFA1, AP1S1, SEC14L3, CUEDC1, S100A4, NAA38, MFSD2A, ANXA2, SIGLEC10, IER3, ODAD4, ANKRD34B, EREG, C19orf67, FASLG, COL9A3, AJAP1, SLC2A6, HYAL2, LGALS1, ELOVL6, MGST2, MMD, FSTL3, CPE, TMEM14C, EDIL3, NAPRT, NDUFS7, TMEM205, EXOC6B, MYO7A, GHDC, ADAP2, KLHL14, C19orf38, BEGAIN, MYO5B, PRSS1, FCGRT, MAOA, STX10, PID1, FFAR3, SLPI, GOLGA8B, CLC, ALDH3B1, KIR2DL4, ZSCAN23, DDAH1, GOLGA3, OSBPL10, SRGAP1, S100A8, IFI30, RANGRF, SLC25A29, LRP3, CYBA, NOTCH4, CD48, ORM1, LTBR, LILRA5, ALOX5AP, RBP7, CFP, PKHD1, SECTM1, OLFM1, RNASEK, SFRP2, LAMTOR4, NRG1, RPL26, SIGLEC5, LILRB4, FAAH, TNNI2, IER5L, SLC31A2, STAB1, NFXL1, CDC42EP1, ADAM15, ADGRE1, FHDC1, MTMR11, DAGLA, IL12RB2, PPARG, ZNF483, OLIG1, PTGDR, S100A6, B4GALNT3, AGPAT2, KLF4, NLRP12, ANP32B, DOK1, SLC7A7, SLC49A3, CD80, MYL5, LNX1, TBC1D2, TSPO, FBP1, LOXL3
